Paper: PMC6567491
Source: Rummagene, which extracts columns of genes from supplementary tables. Genes are given as human symbols even where the study used another organism, and not in the table's order.

Column: 12864_2019_5845_MOESM2_ESM.xlsx-M1-Gene_Name
Caption: The number of DEGs identified in P1 and P**2**  Table S2. Summary of the identified DEGs in all the 4 salivary gland groups. (XLSX 64 kb)
Genes (167): RMND5B, NLRP13, SLTM, IQCN, RARRES2, THY1, ITPA, COL26A1, C2, RBM43, CD7, PLEKHA4, BPIFA1, SPDYC, ADIRF, ENTPD7, GPX3, SLC35A3, DDIT4L, MOV10, CFI, AEBP1, MGAT4A, SV2A, LY9, TTC28, CAPG, MUC1, PIR, TLDC2, ZNF644, SERPINA5, S100A4, CYP4A22, APOE, CPNE2, P2RY2, PLEKHF1, MKRN2OS, IRF7, IGFBP6, SLC9A9, ADGRG6, KRT19, DMXL2, TBCK, CDH26, AQP3, BATF2, SLC25A13, SDHAF2, ATP6V1G3, H2AC6, CLIC2, FGD2, IGF2BP3, ATP6V1C2, SSX2IP, FAM162B, CALN1, MOSMO, TMEM45B, MOXD1, PIGR, PCDHGA2, MCUB, PPIL4, IFITM1, PLA2G7, CREB3L2, SPESP1, SPSB1, LMO2, PLVAP, STRA8, ACKR1, NCF4, ADRB2, RCC1L, ELN, MYOC, RGS10, PLAC8, PSME2, GIPC1, SLC26A2, PACSIN1, STPG1, OCA2, GALNT3, USP46, IL1RN, TRIM44, GOLM1, LIN7C, UBE2J1, ASRGL1, TNFSF13, GPR153, SOWAHA, RNASE6, NTNG2, SFN, MPP2, ELFN2, EVPL, RAB27B, PALS1, CMAS, VWF, IFITM3, AIF1, SLC30A5, PSME1, H2BC5, THEM6, SOX2, TNFRSF21, GMFB, NMI, BCAS4, OLFML2B, TRAM2, PRKCD, RCL1, TKT, OGFR, CSF1, TIMP1, F5, PDE4DIP, ASAH1, IQCK, RHCG, WWC2, CD38, CHRD, SRPX2, CYP2S1, PTK2B, LOXL1, C3, TMSB10, SERPING1, SIGLEC10, LPO, HBS1L, CYP2U1, ARFGEF1, SLC5A1, RCHY1, ABI3, CNTNAP1, LYPD2, FOXS1, MIPEP, GALK1, ACSM1, FLT3LG, TMEM167A, NCF1, HCFC2, LGALS1, TSPO, CYFIP2, NXT2, KRTCAP3

Column: 12864_2019_5845_MOESM2_ESM.xlsx-M2-Gene_Name
Caption: The number of DEGs identified in P1 and P**2**  Table S2. Summary of the identified DEGs in all the 4 salivary gland groups. (XLSX 64 kb)
Genes (17): NELL2, COL26A1, MN1, CDH13, LRP2, LPO, AQP3, H2AC6, FRMD5, PIGR, C3, VWF, OTOA, NTN4, CYP2S1, F5, CRISP3

Column: 12864_2019_5845_MOESM2_ESM.xlsx-P1-Gene_Name
Caption: The number of DEGs identified in P1 and P**2**  Table S2. Summary of the identified DEGs in all the 4 salivary gland groups. (XLSX 64 kb)
Genes (46): NT5C, SPDL1, CLMN, HMGB3, EBPL, RRM2, MT3, TNFSF13, TOP2A, MX2, ENPP4, AZGP1, SPESP1, CYP2F1, CKS2, RIPOR3, CDC20, CD244, UHRF1, BMAL1, CNTN1, PIMREG, HES2, KIF4A, PIGR, SPC24, SV2A, CENPE, UBE2C, TROAP, ASF1B, SLC6A7, CELSR3, CCNB1, NDC80, KIF15, CPB2, LTF, ARHGAP11A, CDCA3, GZMK, RANGAP1, SLITRK5, HAPLN1, ETV4, MND1

Column: 12864_2019_5845_MOESM2_ESM.xlsx-P2-Gene_Name
Caption: The number of DEGs identified in P1 and P**2**  Table S2. Summary of the identified DEGs in all the 4 salivary gland groups. (XLSX 64 kb)
Genes (109): TPX2, SHCBP1, MELK, CKS2, GFPT2, SGO1, MCM3, NCAPG, GTSE1, MXD3, GINS2, ADAM33, IDI1, CENPE, AURKB, KIF4A, BUB1, NYAP1, ASPM, ASF1B, DLGAP5, CDCA3, CTSZ, PPARGC1A, CCNB1, ETV4, CDC20, NEK2, TNFSF13, TCF19, COLGALT2, SQLE, HJURP, CYP2F1, ECT2, NDC80, ARHGAP11A, DIAPH3, DTL, CKAP2L, BUB1B, MKI67, CCNB2, FOXM1, SYNE2, CPXM2, CDK1, UBE2C, CENPF, MSMO1, CCDC9B, RACGAP1, CDCA8, PARPBP, KIFC1, PRCP, PRC1, CCNF, TOP2A, UHRF1, PLA2G3, TTK, MIS18BP1, CKAP2, NUSAP1, LRRC71, BIRC5, E2F1, RECQL4, SACK1D, KIF20A, CENPT, SLC4A11, COL18A1, NPPC, ELF4, POLE2, RUNX2, ZNF219, SPAG5, ADIPOQ, SLITRK5, ENPP4, TROAP, LMNB1, PIGR, CEP55, CCNA2, CDC25C, PIMREG, THEM6, KIF11, EXO1, SPC24, GPR17, RRM2, KIF15, IBA57, TSPAN7, VWF, THBS2, GLO1, MTFR2, SV2A, CDC6, DEPDC1, SLC6A7, SPDL1, MRPS18A
